Paper: PMC6718262
Gene lists read by software from the paper's tables and supplementary files (Rummagene). Names were converted to human gene symbols, whatever the organism studied; row order is not kept.

Column: oncotarget-10-5136.nxml--Monoclonal_antibody
Caption: (MoAbs) CD20 for B-cells, CD3 for T-cells, Ki-1 (CD30), and cell proliferation marker Ki-67 (**Table 4**)  Characterization of monoclonal antibodies used in IHCCD2CD3CD4CD5CD7CD8CD10CD20CD30CD45CD56Ki67ALK1EBVCD21CD23CD31CD34ICOSCXCL13PD-1
Genes (15): CD2 CD34 CD4 CD5 CD7 CD8A CR2 CXCL13 FCER2 ICOS MME NCAM1 PECAM1 PTPRC TNFRSF8
